Paper: PMC10121712 (part 15 of 38)
Source: Rummagene, which extracts columns of genes from supplementary tables. Genes are given as human symbols even where the study used another organism, and not in the table's order.

Column: 41467_2023_37437_MOESM11_ESM.xlsx-Microglia_4_5-Unnamed_0
Caption: compared to all other cell states in the same cell type (Supplementary Datasets 7, **8**)  Supplementary Dataset 8
Genes (2467): AAK1 AAMDC ABCA2 ABCA5 ABCA6 ABCA8 ABCB4 ABCD4 ABHD12 ABHD14B ABHD17B ABHD3 ABHD6 ABI1 ABI2 ABLIM2 ABTB2 ACACB ACADSB ACAP2 ACAP3 ACBD6 ACER2 ACER3 ACIN1 ACSBG1 ACSL4 ACSM3 ACSM5 ACSS1 ACTA2 ACTN1 ACTN2 ACTN4 ACTR3C ACTR8 ACVR1C ACVR2A ACYP2 ADAM12 ADAM19 ADAM22 ADAMTS14 ADAMTS15 ADAMTS18 ADAMTS19 ADAMTS4 ADAMTSL3 ADARB2 ADCK1 ADCY3 ADCY5 ADCY7 ADD1 ADD3 ADGRB3 ADGRD1 ADGRG1 ADGRG6 ADGRL1 ADGRL3 ADHFE1 ADIPOR2 ADORA1 ADPGK ADPRS ADRA2C ADSS2 AEN AFDN AFF1 AFMID AGAP1 AGL AGMO AGPAT4 AGTPBP1 AHCYL2 AHI1 AHSA1 AIDA AIF1L AJAP1 AK5 AKAP17A AKAP6 AKAP7 AKNA ALDH3A2 ALDH6A1 ALK ALMS1 ALOX15B ALS2 AMER2 AMFR AMN1 AMOTL2 AMZ1 ANAPC16 ANK2 ANK3 ANKAR ANKDD1B ANKIB1 ANKMY2 ANKRD13A ANKRD13C ANKRD16 ANKRD17 ANKRD18A ANKRD22 ANKRD28 ANKRD36 ANKRD36B ANKRD36C ANKRD42 ANKRD65 ANKS1B ANKUB1 ANKZF1 ANLN ANO10 ANO4 ANXA4 AOPEP AP2A1 AP4B1 APBA1 APBA2 APBB1 APBB2 APC APH1B APIP APLP1 APLP2 APOD APOLD1 APP ARAP1 ARAP2 ARAP3 ARFGEF3 ARFRP1 ARHGAP1 ARHGAP15 ARHGAP23 ARHGAP25 ARHGAP31 ARHGAP32 ARHGAP33 ARHGAP35 ARHGAP5 ARHGEF10L ARHGEF12 ARHGEF25 ARHGEF3 ARHGEF37 ARHGEF7 ARID1B ARL11 ARL14EP ARL6 ARL6IP6 ARL8A ARMCX4 ARNT2 ARPC1B ARPP21 ARRB2 ARRDC5 ARSG ARSI ART3 ASAP2 ASB13 ASIC1 ASIC2 ASPA ASPHD1 ASPSCR1 ASTE1 ASTN2 ASXL3 ATAD3C ATAD5 ATAT1 ATF2 ATF7IP ATG13 ATG4C ATG5 ATG7 ATL1 ATP10B ATP13A3 ATP1A1 ATP1B1 ATP2C1 ATP5F1B ATP6V0A1 ATP6V1C1 ATP6V1D ATP8A1 ATP8B2 ATP9A ATP9B ATPAF1 ATPSCKMT ATXN3 AUTS2 AXL AZGP1 AZIN1 B3GALT4 B3GAT1 B3GLCT B3GNT5 B4GALNT4 B9D1 BACE1 BACH1 BACH2 BAG2 BAG3 BAHCC1 BANP BAZ2A BAZ2B BBOF1 BBS2 BCAP31 BCAR1 BCAS1 BCL2L1 BCL2L14 BCL7A BCL9 BCORL1 BDH1 BEND6 BEST1 BEX1 BEX2 BEX3 BEX4 BICRAL BID BLTP1 BLTP3A BMERB1 BMP2K BMPR1A BMS1 BNIP2 BOK BORCS5 BPHL BRAT1 BRINP2 BRMS1L BRSK1 BRWD3 BSN BST2 BTBD1 BTBD3 BTBD8 BTD BTN3A1 BTRC C10orf90 C12orf76 C14orf132 C17orf67 C19orf12 C1RL C1orf198 C21orf91 C2orf68 C2orf92 C5AR2 CABCOCO1 CABYR CACNA1E CACNA2D1 CACNG7 CACYBP CADM1 CADM2 CADM4 CALCOCO2 CALD1 CALN1 CAMK2B CAMK2N1 CAMKV CAMTA1 CAND2 CARD11 CARD19 CARF CARMIL1 CARNS1 CASC3 CASP1 CASP4 CASP5 CASP7 CATSPERT CAVIN4 CBFA2T2 CBLN2 CC2D2B CCDC117 CCDC122 CCDC134 CCDC136 CCDC146 CCDC174 CCDC18 CCDC3 CCDC30 CCDC40 CCDC50 CCDC81 CCDC82 CCDC91 CCDC93 CCDC9B CCM2 CCND2 CCNI CCNY CCNYL1 CCP110 CCSAP CCT3 CCT4 CCT5 CCT6A CCT7 CD200 CD22 CD226 CD300A CD55 CD82 CD83 CD9 CD99L2 CDC14A CDC14B CDC42BPA CDC42EP1 CDC42SE1 CDH1 CDH11 CDH13 CDH19 CDH2 CDH20 CDH26 CDH8 CDHR1 CDIN1 CDK18 CDK19 CDK5R1 CDKL1 CDKL2 CDKL5 CDKN1C CDPF1 CEACAM21 CEBPD CECR2 CELF4 CELSR2 CENATAC CEP135 CEP68 CEP72 CEP78 CEP85 CEP85L CEP97 CERCAM CERK CERS4 CERS6 CES4A CFAP161 CFAP36 CFAP44 CFAP97 CFD CFL2 CFLAR CGAS CGGBP1 CGRRF1 CHADL CHD3 CHD7 CHGA CHIC1 CHKA CHMP6 CHORDC1 CHRM5 CHRNA5 CHST11 CHST12 CHST15 CHST3 CHST6 CHSY3 CIRBP CKAP5 CKB CLASP1 CLASP2 CLCA4 CLCN4 CLDND1 CLEC17A CLEC19A CLEC7A CLIC2 CLIP2 CLIP3 CLIP4 CLK1 CLMN CLN6 CLOCK CLPX CLSTN1 CLTC CLTCL1 CLUL1 CLVS1 CLYBL CMIP CMKLR1 CMTM5 CNDP1 CNIH3 CNKSR3 CNMD CNNM2 CNOT2 CNOT6L CNP CNTN2 CNTNAP2 CNTNAP4 COBL COG5 COL14A1 COL16A1 COL27A1 COL4A5 COLGALT2 COP1 COPA COQ4 COQ8B CORO1A CORO1C CORO2B COTL1 CPAMD8 CPB1 CPD CPEB1 CPED1 CPLANE1 CPNE2 CPOX CPQ CPT1C CRB1 CRB2 CREB3L2 CREB5 CREBRF CREBZF CREG1 CREG2 CROCC CRPPA CRTC3 CRYL1 CRYZ CSAD CSF2RA CSF3R CSGALNACT1 CSMD2 CSPG5 CSRNP3 CSRP1 CSTPP1 CTNNA3 CTNND2 CTR9 CTSF CTSH CTSO CTSZ CTTN CUEDC1 CUEDC2 CUZD1 CWF19L2 CXXC4 CXXC5 CYB5D2 CYFIP2 CYP2J2 CYP39A1 CYP7B1 CYRIB DAAM2 DAB1 DAPK2 DCAF11 DCAF12 DCAF5 DCC DCDC1 DDB2 DDHD2 DDI2 DDO DDR1 DDX24 DDX25 DDX5 DEAF1 DEDD2 DEK DENND11 DENND1A DENND2B DENND6A DEPDC1B DEPTOR DEXI DGKE DGKI DGKZ DHCR24 DHCR7 DHDDS DHTKD1 DHX30 DHX35 DIAPH2 DIO1 DIP2B DIP2C DIPK1A DIPK1C DIPK2A DIPK2B DISC1 DIXDC1 DLAT DLC1 DLG1 DLG2 DLL1 DMD DMGDH DNAH17 DNAH6 DNAJA1 DNAJA4 DNAJB1 DNAJB6 DNAJC13 DNAJC18 DNAJC6 DNAJC7 DNER DNM1L DNM3 DNTTIP2 DOCK1 DOCK11 DOCK3 DOCK5 DOCK8 DOCK9 DOHH DPF3 DPH6 DPP6 DPYSL2 DPYSL5 DRG1 DSCAML1 DSEL DST DTD1 DTHD1 DTNB DUSP2 DUSP26 DYNC1I1 DYNC1LI1 DYNLRB1 DYRK1A DYSF DZIP3 EAF2 EBF4 EBP ECE1 EDA2R EDEM3 EDIL3 EEF1AKMT1 EEIG1 EFCAB13 EFCAB7 EFHC1 EFHD1 EFNA1 EFNB2 EFR3B EFTUD2 EGLN3 EGR1 EHD4 EHMT2 EID1 EIF3I EIF4E3 EIF4G2 ELAPOR2 ELAVL3 ELAVL4 ELF2 ELK1 ELL2 ELMO1 ELMO2 ELOVL5 ELOVL6 ELOVL7 ELP4 ELP6 EMC2 EML1 EML2 EML6 ENAH ENDOD1 ENDOV ENGASE ENO2 ENOSF1 ENOX1 ENOX2 ENPP2 ENPP4 ENPP5 ENPP6 EPB41L1 EPB41L4A EPB41L4B EPCAM EPHA10 EPHX2 EPM2A EPN2 EPRS1 EPS15 EPS15L1 EPS8 ERBB3 ERBB4 ERBIN ERICH3 ERLIN2 ERMARD ERMN ERMP1 ESRRG ETFA ETNK1 ETS2 EVA1B EVA1C EVI5L EWSR1 EXD3 EXOC3 EXOC4 EXOC6B EXT1 EXTL2 EXTL3 FA2H FADS1 FADS2 FAHD2A FAIM2 FAM107B FAM114A1 FAM124A FAM131B FAM13C FAM169A FAM171A1 FAM171B FAM174B FAM177B FAM178B FAM194C FAM219A FAM222A FAM228B FAM229B FAM234B FAM241A FAM78A FAN1 FANCB FARP2 FAT1 FAT4 FAXDC2 FBN1 FBXL13 FBXL14 FBXL18 FBXL7 FBXO11 FBXO17 FBXO2 FBXO21 FBXO25 FBXO27 FBXO32 FBXW7 FCGR2A FDFT1 FER FERMT2 FERMT3 FEZ1 FFAR4 FGD2 FGF1 FGFR1 FGFR2 FIGN FKBP4 FKBP5 FKRP FKTN FLNB FLOT2 FLT1 FLVCR1 FMO5 FN3K FNBP1 FNBP4 FNDC3B FOLH1 FOXP2 FRK FRMD4B FRMD5 FRY FRYL FSD1L FTCDNL1 FUBP1 FUT8 FUT9 FXR1 FYN FZD3 G3BP1 GAB1 GAB3 GABPB2 GABRB2 GABRD GAL3ST1 GALNT1 GALNT13 GALNT15 GALNT6 GAP43 GAS2 GATAD1 GATAD2B GATM GCLC GCNT7 GDAP1 GDPD1 GEMIN5 GEMIN8 GFM2 GGCX GIMAP4 GIMAP7 GINM1 GIPC2 GIPR GIT1 GKAP1 GLCE GLI4 GLIPR1L2 GLIPR2 GLRX2 GLS GLT8D1 GLTP GNAI1 GNAO1 GNAQ GNAS GNPDA1 GOLGA7 GOLGA8B GOLGB1 GOLM2 GOT1 GPATCH2L GPBP1 GPHN GPHRA GPHRB GPIHBP1 GPM6B GPR137C GPR160 GPR173 GPR37 GPR37L1 GPRC5B GPRC5C GPSM2 GRAMD2B GRB10 GRB2 GREB1L GREM1 GRIA2 GRIA4 GRID1 GRIK4 GRIN2A GRK2 GRK3 GRM3 GSAP GSTA4 GSTM4 GSTO2 GSTT2B GTF2IRD2 GTF2IRD2B GTF3C3 GUCY1A1 GUSB GXYLT2 H1-0 H1-10 H1-2 H1-4 H2AC6 H2BC5 HABP4 HACD1 HACD4 HAMP HAPLN2 HAUS6 HBS1L HCFC2 HCN2 HDAC7 HDHD3 HEATR3 HEATR5B HEBP2 HECW2 HELZ HEPACAM HEPN1 HERC4 HEY2 HGSNAT HHIP HIBCH HID1 HIKESHI HIP1 HIP1R HIPK2 HIVEP3 HLA-DMB HLA-DOA HLA-DPB1 HLA-DQA1 HMGN3 HMGXB4 HMOX1 HMOX2 HNMT HNRNPA2B1 HNRNPH1 HNRNPK HNRNPU HPCAL1 HPGDS HPRT1 HPS1 HRH1 HRH2 HS3ST1 HS3ST5 HS6ST1 HSBP1 HSD11B1 HSF2 HSP90AA1 HSP90AB1 HSPA12A HSPA1A HSPA1B HSPA2 HSPA4 HSPA4L HSPA6 HSPA8 HSPA9 HSPB1 HSPD1 HSPE1-MOB4 HSPH1 HTR4 HTRA1 HUNK HUS1 HYDIN IARS1 IBTK ICA1 ICMT IDH1 IER5 IFIT5 IFNGR2 IFT52 IFT81 IFT88 IGF1R IGSF11 IGSF21 IGSF8 IKBKG IKZF2 IL13RA1 IL17D IL18 IL1RAPL1 ILDR2 IMMP1L IMPA2 INPP1 INPP5F INSR INSYN2B INTS10 INTS13 INTS3 INTS6L IP6K3 IQCK IQGAP1 IQSEC2 IRAK2 ITCH ITGA2 ITGB1 ITGB3BP ITGB4 ITGB8 ITM2B ITPKB ITPKC ITPR1 ITSN2 JAK3 JAKMIP2 JAKMIP3 JAM3 JMJD6 JMY JUP KALRN KANK1 KANSL1L KANTR KAT2B KAT6B KATNA1 KATNAL1 KATNAL2 KAZN KBTBD2 KBTBD3 KCNH1 KCNH8 KCNIP1 KCNIP3 KCNJ10 KCNJ9 KCNK1 KCNK12 KCNK13 KCNMB4 KCNQ3 KCTD1 KCTD20 KCTD3 KCTD8 KDM1B KDM3B KDM4C KDM5A KDM6A KEL KHDRBS1 KHDRBS3 KIAA0930 KIAA1328 KIAA1755 KIAA1958 KIF13B KIF16B KIF19 KIF1B KIF1C KIF21A KIF2A KIF3A KIF3C KIF5A KIF5B KIF5C KIF6 KIFAP3 KIRREL3 KIZ KLF13 KLF15 KLF3 KLF6 KLF7 KLF9 KLHDC1 KLHL2 KLHL25 KLHL27 KLHL28 KLHL3 KLHL32 KLHL4 KLHL6 KLK6 KMT5C KNOP1 KNSTRN KPNA5 KTN1 KYAT1 KYAT3 L1CAM L3MBTL4 LAMA2 LAMP2 LAMTOR1 LANCL1 LANCL2 LAP3 LAPTM4B LARP1 LARP4 LARP6 LASP1 LAT2 LAYN LCNL1 LCP1 LCP2 LDB3 LDLRAD3 LDLRAD4 LDLRAP1 LEMD3 LEPR LETMD1 LGALS9 LGI3 LGR5 LHFPL6 LHPP LIFR LIMCH1 LIMD1 LINC02210-CRHR1 LIPA LIPC LIPE LMF1 LMTK1 LPAR1 LPCAT3 LPGAT1 LPIN2 LPP LRCH1 LRCH2 LRIF1 LRIG1 LRIG3 LRP1B LRP2 LRP2BP LRP6 LRPPRC LRRC1 LRRC24 LRRC28 LRRC49 LRRC4B LRRC4C LRRC61 LRRC63 LRRC7 LRRFIP1 LRRFIP2 LRRTM2 LRRTM3 LRRTM4 LSAMP LSM14A LSS LST1 LTBP1 LTC4S LTO1 LURAP1 LURAP1L LY96 M1AP MACIR MACO1 MACROH2A1 MAG MAGEC3 MAGED2 MAGI1 MAGI2 MAGI3 MAL MAMDC2 MAML2 MAML3 MAN1B1 MAN2A1 MAP1A MAP1B MAP1LC3A MAP2K5 MAP2K6 MAP3K21 MAP3K8 MAP4 MAP4K3 MAP4K4 MAP4K5 MAP7 MAPK14 MAPK1IP1L MAPK6 MAPK8 MAPK8IP1 MAPT MARCKSL1 MARK1 MARK3 MATN2 MATR3 MBD5 MBNL2 MBOAT2 MBOAT7 MBP MCAM MCCC1 MCF2 MCFD2 MCM3AP MCM5 MCU MDM2 MDN1 ME2 MECP2 MED29 MED30 MED4 MEGF10 MEGF9 MEI4 MEIS2 MESD MET METRN METTL21A METTL27 MFSD1 MFSD6 MGAT3 MGME1 MGMT MIB1 MICAL3 MICALL1 MICB MICU1 MICU2 MID1IP1 MIDEAS MIF4GD MINDY1 MINDY2 MINK1 MINPP1 MIPEP MITD1 MKNK2 MKRN3 MLH3 MLKL MLLT3 MLX MMAB MMD MMRN1 MMS19 MMS22L MND1 MOB1B MOB3B MOBP MOG MORC3 MORF4L2 MOSPD2 MPDZ MPP2 MPPE1 MPRIP MROH6 MROH8 MRPL1 MRPL18 MRPL48 MRPS6 MRTFB MS4A14 MS4A6A MSH2 MSH6 MSN MT-CO1 MTCH2 MTCL1 MTCL2 MTERF1 MTHFD1 MTMR1 MTMR2 MTMR4 MTMR7 MTSS1 MTSS2 MTURN MTUS1 MUTYH MVB12B MVK MXD1 MXI1 MYEF2 MYH7B MYH9 MYLK MYO16 MYO18A MYO1D MYO6 MYOF MYRF MYRIP N4BP1 N4BP2L2 NAA16 NAA50 NAALAD2 NAALADL2 NAGLU NALCN NAPEPLD NAV1 NBPF1 NCAM1 NCAM2 NCF1 NCF2 NCK2 NCKAP1 NCKAP5 NCKAP5L NCOA2 NCOA7 NDE1 NDFIP2 NDN NDRG1 NDRG2 NDST1 NDUFA5 NDUFAF6 NECAB1 NECTIN1 NEDD4 NEDD4L NEFL NEGR1 NEK10 NEK3 NEK5 NEK7 NEO1 NEURL1B NEXMIF NF1 NF2 NFAM1 NFASC NFAT5 NFATC3 NFIB NFIX NFKB1 NGFR NIM1K NINJ2 NINL NIPA1 NIPAL3 NIPBL NIPSNAP2 NIPSNAP3B NKAIN1 NKAIN2 NKD1 NKRF NKTR NKX2-2 NKX6-2 NLGN1 NLGN2 NLGN3 NLN NMD3 NME7 NME9 NMRAL1 NMUR2 NOL4 NOL9 NOP56 NOP58 NOS1 NOS1AP NOTCH1 NOVA1 NPAS3 NPC1 NPTX2 NPTXR NR3C1 NRBP2 NRG2 NRIP1 NRIP2 NRN1 NRXN3 NSD3 NT5DC1 NT5M NTM NTNG2 NTPCR NTRK2 NUBPL NUCB1 NUCKS1 NUDC NUDT12 NUDT3 NUDT9 NUFIP2 NUMA1 NXPE3 OAF OCEL1 ODF2L OFD1 OGA OGT OLFM2 OLIG2 OMG OOEP OPA1 OPALIN OSBP2 OSBPL3 OSBPL8 OSBPL9 OSCAR OSCP1 OTUD7A OTUD7B OTULIN OXCT1 OXR1 P4HA1 P4HA2 P4HTM PAAF1 PACS1 PACS2 PADI2 PAFAH1B1 PAICS PAIP2B PAK4 PAK5 PALM2AKAP2 PALS1 PAOX PAPOLA PAPOLG PAQR4 PAQR6 PARN PARP15 PARP8 PARVG PBX1 PC PCBD2 PCBP1 PCBP2 PCBP3 PCBP4 PCCB PCDH10 PCDH17 PCDH9 PCGF5 PCGF6 PCSK6 PCYT1B PCYT2 PDCL PDE1A PDE1C PDE4B PDE4D PDE4DIP PDE5A PDE6B PDE8A PDE9A PDIA5 PDLIM3 PDS5A PDXDC1 PDXK PDZD2 PEBP1 PECR PER3 PEX11B PEX39 PEX5L PEX7 PFKFB2 PFKFB3 PFN1 PGAP4 PGBD5 PGK1 PGP PGRMC1 PGS1 PHACTR2 PHACTR3 PHC2 PHF19 PHLDA3 PHLDB1 PHLPP1 PHLPP2 PHTF1 PHTF2 PHYHIPL PI16 PIAS1 PIAS2 PICALM PICK1 PIEZO2 PIGL PIGU PIK3C2B PIK3CA PIM3 PIP4K2A PIR PITPNB PKD2L2 PKDCC PKP4 PLA2G4C PLAAT3 PLAG1 PLAT PLCD1 PLCG1 PLCH2 PLCL1 PLD1 PLD5 PLEK PLEKHA1 PLEKHA5 PLEKHB1 PLEKHF2 PLEKHG1 PLEKHG3 PLEKHH1 PLEKHM3 PLLP PLOD1 PLP1 PLPP2 PLPP3 PLPPR1 PLPPR4 PLS3 PLSCR1 PLXNB1 PM20D2 PMP22 PNCK PNLDC1 PNPLA7 POGZ POLB POLDIP3 POLM POLN POLR1F POLR2F POLR2I POLR3E POLR3G POPDC3 POU3F2 POU3F3 POU6F1 PPA1 PPARG PPARGC1B PPCDC PPEF1 PPFIA2 PPFIA4 PPFIBP1 PPFIBP2 PPIB PPID PPIL3 PPM1B PPM1E PPM1H PPME1 PPP1CC PPP1R12A PPP1R12B PPP1R14A PPP1R15A PPP1R16B PPP1R18 PPP1R21 PPP1R35 PPP1R3E PPP1R9A PPP2CB PPP2R2A PPP2R2B PPP2R2C PPP2R3A PPP3CA PPP3CB PPP6R3 PRCD PRDM11 PRELID3A PREX1 PREX2 PRIM2 PRIMA1 PRKAA1 PRKACB PRKAR1B PRKCB PRKCE PRKCH PRKCQ PRKCZ PRKD2 PRKN PRKRIP1 PRMT3 PRNP PROS1 PRPF40A PRR13 PRR18 PRR5L PRRC2B PRTFDC1 PRUNE2 PSD PSEN1 PSIP1 PSMB2 PSMB9 PSMD5 PSMG4 PSRC1 PTAR1 PTBP2 PTCH1 PTCHD4 PTGES3 PTGR3 PTK2 PTMA PTN PTPDC1 PTPN11 PTPN13 PTPRD PTPRF PTPRK PTPRS PTS PUDP PUM2 PWWP2A PWWP3B PXK QDPR QKI R3HDM2 RAB11FIP4 RAB30 RAB33A RAB39A RAB3GAP1 RAB40B RAB40C RABEPK RABL2A RABL2B RAC2 RAE1 RAI14 RALGDS RALGPS1 RALGPS2 RANBP3 RANBP9 RANGAP1 RAP1GAP2 RAP2A RAPGEF2 RAPGEF3 RAPGEF5 RASA1 RASAL1 RASGRF1 RASGRF2 RASL10A RBFOX2 RBM28 RBM4 RBM45 RBP7 RBPJ RBX1 RCAN2 RCAN3 RCN2 RCOR3 RECK RELN REPS2 RETREG1 RETSAT REXO2 RFFL RFTN2 RGCC RGL2 RGL3 RGS7 RHBDD1 RHBDL2 RHBDL3 RHOBTB1 RHOU RILPL1 RIN3 RIPK2 RNASE6 RNASET2 RNF13 RNF141 RNF144A RNF150 RNF157 RNF169 RNF180 RNF20 RNF216 RNF220 RNF8 ROBO1 ROGDI ROR1 RORB RPA2 RPAP2 RPGRIP1 RPL21 RPL28 RPRD1A RPS27L RPS6KA2 RPS6KA5 RPS6KL1 RPSA RSBN1L RSRC2 RSRP1 RTKN RTN1 RUBCN RUBCNL RUFY2 RUVBL2 RYR2 S1PR5 SACS SAMD12 SAMD4A SAMHD1 SAMTOR SAP130 SAP25 SAP30BP SARAF SASH1 SC5D SCAF11 SCAF4 SCAI SCAMP5 SCARB1 SCARB2 SCD SCD5 SCG5 SCGB2B2 SCN8A SCRN1 SDCCAG8 SDK1 SEC11C SEC14L1 SEC14L5 SEC22C SECISBP2L SEH1L SELENOM SELENOP SELL SEMA3B SEMA3C SEMA4B SEMA4D SEMA5A SEMA6A SEMA6D SEPTIN4 SEPTIN6 SEPTIN7 SEPTIN8 SERF2 SERINC5 SERP2 SERPINB9 SERPINF1 SERPINH1 SERPINI1 SESN3 SETD5 SETD7 SEZ6L2 SFPQ SFRP1 SFTPC SGCB SGCD SGCE SGIP1 SGK1 SGK2 SGK3 SH2D3C SH2D6 SH3BP4 SH3D19 SH3GL3 SH3PXD2A SH3PXD2B SH3TC1 SH3TC2 SHANK3 SHC4 SHISA7 SHLD1 SHOC2 SHROOM4 SHTN1 SIGLEC10 SIGLEC7 SIK2 SIK3 SIN3A SIRPA SIRPB2 SIRT1 SIRT2 SIRT5 SIRT6 SKA2 SKAP2 SLA SLAIN1 SLBP SLC12A2 SLC12A5 SLC12A7 SLC12A9 SLC13A3 SLC15A2 SLC16A2 SLC16A7 SLC17A7 SLC20A2 SLC22A15 SLC22A17 SLC22A23 SLC24A2 SLC24A4 SLC25A12 SLC25A13 SLC25A17 SLC25A18 SLC25A23 SLC25A37 SLC25A4 SLC25A45 SLC25A48 SLC27A1 SLC2A9 SLC30A4 SLC31A2 SLC35D2 SLC35E3 SLC35E4 SLC35F3 SLC35H1 SLC38A1 SLC39A11 SLC43A2 SLC44A1 SLC44A2 SLC45A3 SLC47A1 SLC48A1 SLC4A7 SLC4A8 SLC5A11 SLC6A1 SLC6A15 SLC6A17 SLC6A6 SLC6A8 SLC6A9 SLC7A14 SLC7A5 SLC7A6 SLC8A2 SLC9A6 SLC9A9 SLC9B1 SLCO1A2 SLCO3A1 SLITRK1 SLITRK2 SLITRK5 SLX4IP SMAD9 SMARCA1 SMARCA2 SMC5 SMG1 SMIM13 SMIM14 SMIM35 SMOC1 SMU1 SMURF2 SNAP23 SNAP25 SNAP91 SNCA SNRNP35 SNRNP48 SNRNP70 SNRPD1 SNTA1 SNX13 SNX18 SNX2 SNX22 SNX3 SOBP SOD1 SOD2 SORBS1 SORCS2 SORD SORT1 SOS1 SOX10 SOX13 SOX2 SOX8 SP4 SPAG9 SPAST SPATA22 SPATA6 SPATA7 SPATS2L SPECC1 SPEN SPG7 SPIN1 SPINDOC SPOCK1 SPOCK3 SPOPL SPR SPRED2 SPTBN1 SPTLC2 SQLE SQOR SQSTM1 SRCIN1 SRD5A3 SRFBP1 SRGAP3 SRRM1 SRSF11 SRSF8 SS18L2 SSBP2 SSH2 ST13 ST18 ST3GAL4 ST3GAL6 ST6GALNAC2 STAB1 STAG1 STAM2 STARD13 STARD5 STARD9 STAT6 STING1 STIP1 STK38L STK39 STK40 STMN1 STMN2 STMN4 STN1 STOX2 STRN STX7 STXBP2 STXBP6 STYXL1 SUGCT SUGT1 SUMF1 SUMF2 SUN1 SUN2 SUPT20H SUSD6 SVBP SVEP1 SVIP SYNJ2 SYT11 SYT14 SYT17 SYT7 SYT9 SYTL2 TAB1 TACC1 TACR3 TAF4B TAF5L TAFA2 TAFA4 TAFA5 TANC1 TANC2 TAOK3 TARBP1 TARS1 TARS2 TARS3 TASOR TBC1D10A TBC1D16 TBC1D19 TBC1D5 TBC1D9 TBCB TBCK TBKBP1 TBL1X TCAF1 TCEAL2 TCEAL7 TCEAL9 TCF25 TCF7 TCF7L2 TCFL5 TCOF1 TCP1 TCP11L1 TCP11L2 TCTN1 TDRD3 TECPR2 TEF TENM3 TENT4B TENT5A TERF2IP TESK2 TET1 TF TFAP2E TFAP4 TFDP2 TFEB TFEC TGFA TGFB3 TGFBR2 THAP6 THAP9 THBS2 THBS4 THEM4 THEMIS THRA THRB THUMPD1 TIGAR TIMP1 TIPARP TJP1 TK2 TLCD5 TLE1 TLN1 TLN2 TLR10 TLR2 TLR3 TMC6 TMC7 TMCC2 TMCO6 TMED10 TMED5 TMEFF2 TMEM121B TMEM128 TMEM129 TMEM131 TMEM132C TMEM135 TMEM143 TMEM144 TMEM150C TMEM151A TMEM165 TMEM175 TMEM176B TMEM178B TMEM184B TMEM220 TMEM235 TMEM243 TMEM267 TMEM39B TMEM59L TMEM63A TMEM64 TMEM79 TMEM86A TMEM86B TMEM87A TMEM98 TMIGD3 TMPRSS5 TMTC2 TMTC4 TMX4 TNFRSF13C TNFRSF1A TNFRSF8 TNFSF10 TNFSF13B TNFSF14 TNIK TNRC6C TOM1L2 TOP6BL TOX3 TP53TG5 TPD52 TPD52L2 TPGS2 TPM1 TPP1 TPP2 TPPP TPRN TPST2 TPT1 TPTEP2-CSNK1E TRA2A TRA2B TRAF2 TRAF3 TRAFD1 TRANK1 TRAPPC10 TRAPPC6A TRIM14 TRIM2 TRIM26 TRIM37 TRIM38 TRIM59 TRIM62 TRIM66 TRIM9 TRIO TRMT9B TRMU TRPC1 TRPM4 TRPM6 TRPM7 TRPV5 TSC22D2 TSC22D3 TSC22D4 TSHZ1 TSPAN15 TSPAN5 TSPO TSPYL4 TTC12 TTC28 TTC7A TTC7B TTC8 TTL TTLL11 TTLL7 TTLL9 TTYH1 TTYH2 TUBA1A TUBA1C TUBA4A TUBB4A TUBGCP2 TUBGCP5 TUFT1 TULP4 TUT7 TVP23B TWIST2 TXNDC16 TYRO3 TYROBP TYW3 UBA5 UBAP1L UBB UBC UBE2B UBE2D1 UBE2D3 UBE2E2 UBE2H UBE2O UBE2R2 UBE3C UBE4B UBQLN1 UBR2 UCHL1 UFL1 UGDH UGT8 UHMK1 UNC5B UNC5C UNC5D UNC79 UPF3A URM1 UROS USP31 USP42 USP44 USP45 USP46 USP54 USP6NL USPL1 VAMP1 VAT1L VAV1 VDAC1 VDAC3 VLDLR VPS13B VPS29 VPS50 VPS51 VRK2 VSIG10 VSIR VSNL1 VSTM2B VSTM4 VTI1A VWA1 VXN WAC WASF1 WASF2 WASF3 WASHC2A WASHC3 WBP4 WDPCP WDR12 WDR17 WDR20 WDR26 WDR44 WDR48 WDR59 WFS1 WHRN WIPI1 WNT5A WRN WSCD1 WTAP WWOX XKR6 XKR9 XPA XPC XPO1 XXYLT1 XYLB YARS1 YBEY YPEL1 YPEL4 YTHDC2 YWHAQ ZBED11 ZBED5 ZBTB1 ZBTB16 ZBTB20 ZBTB40 ZBTB45 ZC2HC1C ZC3H12A ZC3H12B ZC3H6 ZC3HAV1 ZC4H2 ZCCHC24 ZDHHC11 ZDHHC11B ZDHHC19 ZDHHC20 ZDHHC9 ZEB2 ZER1 ZFAND2A ZFAND3 ZFAT ZFC3H1 ZFHX4 ZFP14 ZFP30 ZFP36L2 ZFP82 ZFYVE16 ZGRF1 ZHX3 ZIC1 ZKSCAN1 ZMAT3 ZMYM4 ZMYM5 ZMYND15 ZNF106 ZNF124 ZNF135 ZNF136 ZNF14 ZNF146 ZNF184 ZNF189 ZNF195 ZNF205 ZNF208 ZNF248 ZNF25 ZNF253 ZNF254 ZNF26 ZNF273 ZNF280D ZNF3 ZNF302 ZNF345 ZNF346 ZNF354C ZNF365 ZNF367 ZNF398 ZNF407 ZNF415 ZNF418 ZNF439 ZNF440 ZNF462 ZNF483 ZNF485 ZNF488 ZNF521 ZNF528 ZNF536 ZNF565 ZNF566 ZNF577 ZNF592 ZNF608 ZNF618 ZNF621 ZNF627 ZNF652 ZNF667 ZNF684 ZNF704 ZNF708 ZNF721 ZNF727 ZNF800 ZNF821 ZNF827 ZNF83 ZNF883 ZNG1A ZNG1B ZNHIT6 ZNRF3 ZP3 ZSWIM5 ZSWIM6

Column: 41467_2023_37437_MOESM11_ESM.xlsx-Microglia_4_7-Unnamed_0
Caption: compared to all other cell states in the same cell type (Supplementary Datasets 7, **8**)  Supplementary Dataset 8
Genes (2016): AATF ABCA1 ABCA5 ABCB10 ABCB4 ABHD12 ABHD13 ABHD17C ABHD3 ABI1 ABLIM2 ACACA ACAD9 ACAT2 ACER2 ACER3 ACIN1 ACOT7 ACP3 ACP6 ACSL1 ACSL4 ACSM3 ACTL6A ACTN4 ACTR3B ACTR3C ACYP1 ADAM32 ADAMTS15 ADAMTS19 ADCY1 ADCY3 ADCY7 ADCY9 ADD3 ADGRB3 ADGRG5 ADK AEBP2 AEN AFF1 AFG2A AFG3L2 AGAP1 AGFG2 AGPAT3 AGPAT4 AGPAT5 AGPS AHCYL2 AHI1 AHSA1 AIDA AK2 AKAP7 AKIRIN2 AKR1A1 ALDH2 ALDH7A1 ALG13 ALG5 ALMS1 ALOX15B AMOTL1 ANAPC1 ANAPC16 ANAPC5 ANKAR ANKDD1B ANKFY1 ANKMY2 ANKRD13A ANKRD13C ANKRD22 ANKRD28 ANKRD36 ANKRD36B ANKRD36C ANKRD42 ANKRD54 ANKRD6 ANLN ANO10 ANO6 ANOS1 ANP32A ANP32B ANP32E ANTXR1 AOX1 AP1M1 AP2A1 AP3B1 APBA1 APC APLP1 APOL3 APOLD1 APP ARAP1 ARAP3 ARHGAP11A ARHGAP20 ARHGAP21 ARHGAP25 ARHGAP26 ARHGAP31 ARHGAP33 ARHGAP4 ARHGAP5 ARHGEF10L ARHGEF3 ARHGEF9 ARID1A ARID1B ARL13B ARL14EP ARL6IP5 ARMC1 ARRB2 ARSB ARV1 ASCC3 ASF1B ASH2L ASPM ASPN ASPSCR1 ASRGL1 ASTE1 ASXL1 ATAD2 ATAD5 ATF2 ATG10 ATL2 ATM ATP11C ATP1B1 ATP23 ATP2A2 ATP2A3 ATP2B2 ATP2C1 ATP6V0A1 ATP6V1C1 ATP6V1G1 ATP9B ATPAF1 ATPSCKMT ATR AUNIP AURKA AUTS2 AXL AZI2 AZIN1 B3GALNT2 B3GNT5 BACE1 BAG2 BAG3 BANP BARD1 BASP1 BAX BAZ1B BAZ2A BAZ2B BBX BCAP29 BDH1 BET1 BICD1 BID BLM BLTP1 BNIP3L BRCA1 BRCA2 BRCC3 BRI3 BRI3BP BRIP1 BRME1 BRMS1L BRWD3 BST2 BTBD7 BTF3L4 BUB3 BUD13 C16orf95 C17orf67 C18orf54 C19orf47 C1QA C1QC C1orf159 C1orf21 C21orf58 C2CD5 C2orf92 C3orf70 C5 C5orf34 C6orf62 C6orf89 CACNA2D3 CACYBP CAD CALCOCO2 CAMK1 CAMK1D CAMKK2 CAMSAP1 CAND1 CAND2 CAPZA1 CARD11 CARMIL1 CARNS1 CASK CASP1 CASP2 CASP4 CASP7 CASP8AP2 CAV3 CBLB CBLN2 CBR3 CBR4 CBX5 CC2D2B CCAR1 CCDC12 CCDC134 CCDC137 CCDC14 CCDC15 CCDC150 CCDC171 CCDC18 CCDC30 CCDC50 CCDC62 CCDC73 CCDC77 CCDC82 CCDC91 CCK CCM2 CCNA2 CCNB1 CCNB2 CCND3 CCNE1 CCNE2 CCNF CCNH CCP110 CCSAP CCT3 CCT4 CCT5 CCT6A CD2AP CD300A CD81 CD83 CD99L2 CDC25C CDC27 CDC42SE1 CDC5L CDC6 CDC7 CDCA4 CDCA5 CDCA8 CDH23 CDIN1 CDK1 CDK2 CDK5RAP2 CDKAL1 CDKN2A CDKN3 CDYL2 CEACAM1 CEACAM21 CENATAC CENPA CENPC CENPE CENPF CENPH CENPI CENPK CENPL CENPN CENPO CENPP CENPU CENPX CEP112 CEP128 CEP131 CEP152 CEP192 CEP295 CEP41 CEP43 CEP55 CEP57 CEP57L1 CEP63 CEP68 CEP70 CEP72 CEP76 CEP78 CEP83 CEP85 CEP89 CEP97 CERS6 CFAP20DC CFAP70 CFD CFDP1 CFLAR CGAS CHAF1A CHAF1B CHAMP1 CHCHD3 CHD2 CHD3 CHD8 CHD9 CHEK1 CHEK2 CHKA CHMP6 CHORDC1 CHRAC1 CHRNA5 CHST11 CHST15 CHSY1 CIP2A CIT CKAP2 CKAP2L CKAP5 CKS2 CLASP1 CLBA1 CLEC7A CLIC2 CLIP2 CLK1 CLPB CLSPN CLSTN1 CLTC CLYBL CMC2 CMSS1 CMTR1 CNOT1 CNOT10 CNOT2 CNTLN CNTRL CNTROB COA1 COL27A1 COL9A2 COPA COPG2 COQ2 CORO1A CORO1C COTL1 COX19 CPA6 CPAP CPE CPED1 CPLANE1 CPM CPNE1 CPOX CPSF3 CRAT CREBRF CREBZF CRELD1 CROCC CRYL1 CRYZ CSE1L CSF2RA CSF3R CST3 CTBS CTCF CTDSPL CTDSPL2 CTNNAL1 CTPS1 CTR9 CTSH CTSZ CUEDC1 CWF19L2 CYB5A CYB5B CYB5R4 CYP27A1 CYP39A1 CYRIB D2HGDH DARS2 DBF4 DBF4B DCAF1 DCAF12 DCAF16 DCAF5 DCAKD DCBLD1 DCK DCLRE1C DCPS DCTN4 DDB2 DDHD2 DDX11 DDX25 DDX39A DDX5 DEDD2 DEK DENND2A DENND2B DENND4A DENND6A DEPDC1B DERA DERL3 DGCR8 DGKE DGKH DGKZ DGLUCY DHDDS DHRS4L2 DHRS7B DHTKD1 DHX35 DHX57 DHX9 DIAPH1 DIAPH3 DIO2 DIPK2A DIS3L DISC1 DKK3 DLG1 DLG5 DMAC2L DMC1 DNA2 DNAJA1 DNAJA4 DNAJB1 DNAJB2 DNAJB6 DNAJC1 DNAJC13 DNAJC17 DNMT1 DNMT3B DOCK11 DOCK2 DOCK5 DONSON DOP1B DOT1L DPH6 DPY19L3 DPY19L4 DPYSL2 DRC2 DRC4 DRC8 DRG1 DSCAM DSCC1 DSN1 DTL DTNB DTNBP1 DTWD2 DTYMK DUSP14 DZIP1L E2F1 E2F3 ECI1 ECT2 EDA2R EDEM1 EDEM3 EEA1 EED EEFSEC EEIG2 EFCAB11 EFCAB13 EFCAB7 EFTUD2 EHBP1 EHMT2 EID1 EIF2AK1 EIF4G2 EIPR1 ELAVL4 ELF1 ELF2 ELOVL5 ELOVL6 ELP4 EML1 EML5 EML6 ENGASE ENOPH1 ENOSF1 ENOX2 ENPP4 ENTPD1 ENTPD5 EPS15 ERC1 ERCC3 ERCC6L ERI2 ERICH1 ESCO2 ESPL1 ETFA ETNK1 ETV6 EVA1C EXD3 EXO5 EXOC6 EXOG EXOSC2 EXOSC8 EXPH5 EXT1 EXTL2 EZH2 EZR FADS1 FADS2 FAF1 FAM111A FAM111B FAM114A1 FAM13B FAM161A FAM162A FAM168A FAM184A FAM193A FAM76A FAM76B FANCA FANCB FANCC FANCD2 FANCG FANCI FANCL FANCM FARP1 FARP2 FARSB FBN1 FBP1 FBXL14 FBXL18 FBXO11 FBXO2 FBXO22 FBXO4 FBXO5 FCGR2A FCGR3A FCHSD1 FDFT1 FDPS FER FFAR4 FGD4 FGFR1 FHIT FIGNL1 FILIP1L FIRRM FKBP4 FKBP5 FLNB FLOT2 FLT1 FLVCR1 FN3KRP FNBP4 FOXM1 FOXN3 FOXRED1 FPR3 FRMD4B FRMD8 FRYL FSD1L FTCDNL1 FUS FXR1 FZR1 G2E3 GAB3 GABRB2 GALNT1 GALNT10 GALNT11 GALNT12 GALNT2 GALNT6 GAS2L3 GATAD2B GATM GBF1 GCNA GDA GDI2 GEMIN5 GEN1 GGA2 GGH GGNBP2 GINS1 GINS2 GINS3 GINS4 GIPC2 GKAP1 GLMN GLO1 GLRX GLS GMNN GMPS GNAI1 GNAQ GNAS GNB1 GNB2 GNG2 GNPTAB GNS GOLGA4 GOLGA8B GORASP2 GOT1 GPANK1 GPBP1 GPD1L GPD2 GPHRA GPHRB GPR137C GPR82 GPRC5B GPSM2 GPSM3 GPX4 GRB2 GRHL1 GRIK2 GRK2 GRK6 GRN GSS GSTCD GSTT2B GTF3C1 GTF3C3 GTSE1 GUSB GXYLT1 H1-3 H1-4 H2AX H2AZ1 H2AZ2 H4C3 HACD3 HACE1 HADH HAMP HAT1 HAUS1 HAUS2 HAUS5 HAUS8 HBP1 HDLBP HEATR5B HEBP2 HEG1 HELLS HENMT1 HERC1 HERC4 HERC5 HEXIM1 HGSNAT HIBCH HIKESHI HIVEP3 HK1 HLA-A HLA-DQA1 HLCS HLTF HMGB1 HMGB2 HMGN3 HMGXB4 HMMR HMOX1 HMOX2 HNMT HNRNPA1L3 HNRNPD HNRNPU HNRNPUL1 HP1BP3 HPSE HROB HS2ST1 HSD17B11 HSD17B4 HSDL2 HSP90AA1 HSP90AB1 HSPA1B HSPA4 HSPA4L HSPA6 HSPA9 HSPB1 HSPD1 HSPE1-MOB4 HSPH1 HTATIP2 HUNK HUS1 ICMT ID2 IDH1 IDH2 IER5 IFI27L1 IFT122 IFT25 IGSF21 IL17RC IL1RAP IL6ST ILF3 IMMP1L IMMT IMPA2 INCENP INSR INTS10 INTS7 IPO5 IPO7 IPO9 IQCJ-SCHIP1 IQGAP3 IQSEC2 IST1 ITGA9 ITGAL ITGAX ITGB2 ITPR3 ITPRIPL1 ITSN2 JADE1 JAM3 JMJD1C JMJD6 JPH3 JPT1 JPT2 JUN JUND KANK2 KANSL1L KANSL3 KAT14 KAT6B KATNAL1 KATNAL2 KATNB1 KATNBL1 KCNAB2 KCNC4 KCNJ10 KCNK13 KCNQ3 KDM1A KDM2B KDM3B KDM4B KDM4C KDM5A KDM7A KHDC1 KHDC4 KHDRBS1 KIAA0319L KIAA1328 KIAA1958 KIF11 KIF13B KIF14 KIF15 KIF18A KIF18B KIF20B KIF22 KIF23 KIF24 KIF26B KIF2C KIF3C KIF4A KIFBP KITLG KLF3 KLHDC1 KLHL2 KLHL22 KLHL23 KLHL24 KLHL25 KLHL27 KLHL42 KLHL6 KLRD1 KMT2E KNL1 KNSTRN KNTC1 KPNA2 KPNA5 KPNB1 KTN1 KYAT1 L2HGDH L3MBTL4 LAMTOR1 LANCL1 LAP3 LARP4 LARP4B LAT2 LCLAT1 LCORL LCP1 LDLRAD4 LEPR LETMD1 LGALS9 LGR4 LIG1 LIMCH1 LIMK2 LIN52 LIN54 LIN9 LIPE LMBR1L LMNB1 LMNB2 LMO7 LNPEP LNPK LPCAT3 LRBA LRCH1 LRIF1 LRIG1 LRMDA LRR1 LRRC14 LRRC20 LRRC28 LRRC45 LRRCC1 LRRTM4 LSMEM1 LTC4S LYPLAL1 M1AP MACO1 MACROH2A2 MAD2L1 MAFG MAG MAGI1 MAML2 MAML3 MAN1C1 MAP2K1 MAP2K6 MAP3K21 MAP3K8 MAP3K9 MAP4K1 MAP4K3 MAP7 MAPK7 MAPK8 MAPK9 MARCHF3 MAST2 MASTL MBD2 MBD5 MBNL2 MBOAT1 MBOAT7 MBP MCF2 MCFD2 MCM10 MCM3 MCM4 MCM5 MCM6 MCM7 MCM8 MCM9 MCOLN2 MCUB MDM2 MDN1 ME3 MECP2 MED12L MEGF9 MEI1 MELK METAP1 METTL21A METTL2A METTL4 MFAP3L MFSD1 MFSD6 MFSD8 MGAT1 MGME1 MIB1 MICAL3 MICU2 MID1 MIPEP MIS18A MIS18BP1 MITD1 MKLN1 MKNK2 MLH3 MLKL MLLT6 MMD MMP24OS MMS19 MMS22L MND1 MNS1 MOB1B MOCOS MOCS2 MORC3 MPHOSPH8 MPHOSPH9 MPPE1 MPRIP MRE11 MROH8 MRPL15 MRPL18 MRPS11 MRPS18B MRPS27 MRPS6 MRTFB MRTO4 MS4A14 MS4A4E MS4A6A MSH2 MSH3 MSH4 MSH6 MSI2 MSL3 MSN MSRA MT-CO1 MT-CO3 MTBP MTCL1 MTCL2 MTCP1 MTHFD1 MTHFD1L MTHFD2L MTR MTUS1 MUTYH MVB12B MVK MXD3 MXD4 MXI1 MXRA7 MYBL1 MYBL2 MYEF2 MYH10 MYO19 MYOF MYOM1 N4BP2L2 NAA16 NAA40 NAALADL2 NABP1 NADK2 NANP NAP1L1 NAP1L4 NASP NAV2 NCAPD2 NCAPD3 NCAPG NCAPG2 NCK2 NCKIPSD NCOA2 NCOA3 NDC1 NDC80 NDE1 NDRG4 NDST1 NDUFAF6 NDUFB1 NECTIN1 NEDD1 NEDD4L NEDD9 NEFL NEK10 NEMP1 NEMP2 NET1 NETO2 NEURL1B NEXMIF NF2 NFAT5 NFATC2IP NFIC NFYB NHLRC3 NHSL3 NIPA1 NIPBL NKD1 NKRF NKTR NLK NLN NMD3 NME9 NMRAL1 NOCT NOL9 NOP58 NOTCH1 NPAT NPHP4 NPTXR NR3C1 NRIP1 NRM NRP1 NSD1 NSD2 NSD3 NSMCE1 NT5C3A NT5M NUCKS1 NUCLEOLIN NUDC NUDT19 NUDT2 NUDT9 NUF2 NUFIP2 NUMA1 NUP107 NUP153 NUP155 NUP205 NUP210 NUP214 NUP42 NUP43 NUP50 NUP58 NUP62CL NUP85 NUP93 NUSAP1 ODF2 OFD1 OGFRL1 OGG1 OIP5 OLA1 OMD OMG OPA1 ORC1 ORC3 ORC6 OSBPL2 OSBPL5 OSBPL6 OSCP1 OSTM1 OTUD1 OTUD7A OTULIN OTULINL OXCT1 P2RX7 P4HA1 P4HA2 P4HTM PAAF1 PABIR2 PABIR3 PACSIN2 PAFAH1B1 PAG1 PAICS PAK1 PAK4 PAPOLA PAQR4 PARD3B PARN PARP1 PARP2 PARPBP PARVG PASK PBX3 PBX4 PCBD2 PCBP1 PCBP3 PCED1A PCF11 PCGF5 PCGF6 PCNA PCNT PCNX1 PCNX2 PCYOX1L PCYT2 PDE4DIP PDE5A PDE7A PDIA5 PDIK1L PDSS1 PDXDC1 PDZD8 PER2 PEX11B PFDN1 PFKFB2 PFKFB3 PFKFB4 PGBD5 PGCKA1 PGK1 PGM2L1 PGP PHACTR2 PHACTR4 PHC2 PHF19 PHF20L1 PHF7 PHF8 PHIP PHKA2 PHLPP1 PHLPP2 PHTF2 PIAS3 PIDD1 PIF1 PIGB PIGL PIGU PIGX PIGZ PIK3AP1 PIK3CA PIK3CB PIK3CD PIK3R5 PILRA PIM1 PIM3 PIP4K2A PIP5K1A PITPNB PKD2 PKD2L2 PKDCC PKIA PKMYT1 PKN3 PKP4 PLAGL1 PLAU PLCG1 PLCL2 PLEK PLEKHA5 PLEKHF2 PLEKHH3 PLGLB1 PLK4 PLLP PLOD1 PMM1 PNISR PNKP PNLDC1 PNPLA6 POC1A POC5 POGZ POLA1 POLA2 POLB POLD1 POLD3 POLE POLE2 POLH POLN POLQ POLR2A POLR2D POLR3G POM121 POP1 POT1 POU6F1 PPA1 PPA2 PPARG PPIA PPID PPIH PPIL3 PPM1G PPM1K PPP1R13B PPP1R15A PPP1R18 PPP2CB PPP2R3B PPP4R1 PPP6R2 PPRC1 PRAM1 PRC1 PRDM11 PRDX6 PRELID3A PRIM1 PRIM2 PRIMPOL PRKAA1 PRKACB PRKCA PRKCE PRKCH PRKD2 PRKD3 PRKDC PRKRIP1 PRMT3 PRMT7 PRNP PROSER3 PRPS2 PRPSAP1 PRR11 PRR13 PRRC2B PRTFDC1 PSAP PSIP1 PSMA5 PSMB9 PSMC3 PSMD1 PSPC1 PSRC1 PTBP2 PTDSS1 PTGES2 PTGES3 PTMA PTOV1 PTPDC1 PTPN9 PTPRO PTTG1 QTRT1 R3HDM1 R3HDM2 RAB11FIP5 RAB18 RAB39A RAB3GAP1 RABEP2 RABL6 RAC2 RACGAP1 RAD1 RAD18 RAD21 RAD51AP1 RAD51B RAD51C RAD54B RAD54L RAD9A RALGPS1 RANBP1 RANBP3 RANGAP1 RAP1GAP2 RAPGEF2 RAPGEF5 RASA1 RASL10A RASSF1 RASSF7 RB1 RBAK-RBAKDN RBBP4 RBBP7 RBBP8 RBFOX2 RBL1 RBM15 RBM4 RBM5 RBPJ RC3H1 RCAN3 RCC1 RCOR1 RECQL RECQL4 REEP3 RELA RELL1 REPS1 REXO5 RFC1 RFC3 RFC4 RFC5 RFWD3 RFX1 RFX2 RFXAP RGL2 RGS18 RHOG RHOT2 RIC1 RIF1 RIPK2 RMDN3 RMI1 RMI2 RMND5A RNASEH2B RNF121 RNF138 RNF157 RNF168 RNF169 RNF8 RNFT2 RNGTT RNPEP RPA1 RPA2 RPGRIP1L RPL13 RPL21 RPL28 RPL35 RPL8 RPP38 RPS2 RPS21 RPS27L RPS6KA2 RPS6KA5 RRAGB RRM1 RRP1B RSRC1 RSRC2 RTF1 RTKN2 RTN3 RTTN RUBCNL RUMY1 RUMY4 RUNX1 RYBP S100PBP SAC3D1 SAMD4A SAMHD1 SAMTOR SANBR SAP130 SARAF SASS6 SBNO1 SCAF11 SCAI SCAPER SCARB1 SCARB2 SCD5 SCFD2 SCG5 SCIN SCLT1 SCMH1 SCML2 SCN2A SCN8A SDK1 SEC22A SEH1L SEL1L SELL SEM1 SEMA4C SEPTIN10 SEPTIN8 SERF2 SERGEF SERPINF2 SERPINH1 SERPINI1 SERPINI2 SESN3 SETD7 SETDB2 SEZ6 SF3B1 SF3B3 SFI1 SFMBT1 SFT2D2 SFXN1 SGK1 SGK3 SGO1 SGO2 SH2D3C SH3TC1 SHCBP1 SHLD2 SHOC2 SIAE SIGLEC7 SIGMAR1 SIMC1 SIN3A SIRPA SIRT6 SKA2 SKA3 SKAP2 SKIC3 SLC12A2 SLC20A1 SLC25A12 SLC25A17 SLC25A19 SLC25A25 SLC25A36 SLC25A40 SLC25A45 SLC25A53 SLC2A13 SLC30A4 SLC35F3 SLC35G2 SLC37A4 SLC39A11 SLC49A4 SLC5A9 SLC66A3 SLC7A11 SLC7A7 SLC9A6 SLF1 SLF2 SLFN13 SLFNL1 SMAD6 SMARCA1 SMARCAD1 SMARCC1 SMARCC2 SMC1A SMC1B SMC2 SMC3 SMC4 SMC6 SMCHD1 SMG6 SMIM13 SMPD4 SMYD3 SMYD4 SNAP23 SNAP25 SNCA SNRNP35 SNRPB SNRPD1 SNX1 SNX24 SNX3 SNX7 SOD1 SORBS1 SOS1 SP1 SP3 SPAG1 SPAG9 SPARCL1 SPATA6 SPATS2 SPC24 SPC25 SPDL1 SPECC1 SPICE1 SPIDR SPIN1 SPIN4 SPNS3 SPON1 SPOPL SPTBN1 SPTLC2 SQLE SQSTM1 SRCAP SRD5A3 SREBF2 SRFBP1 SRGAP3 SRP19 SRPK1 SRR SRRM4 SRSF10 SRSF4 SRSF7 SSB SSBP2 SSH2 SSX2IP ST13 ST14 STAG1 STAG3 STAM2 STAMBP STARD9 STAT5B STAT6 STAU1 STIL STIM1 STING1 STIP1 STK24 STK32B STK38L STK39 STK40 STMN1 STMN2 STPG2 STPG4 STRIP2 STRN STX7 STXBP3 STXBP5L SUCLA2 SUCLG2 SUGP2 SUGT1 SUMF2 SUPT16H SUSD3 SUSD6 SUZ12 SVIL SVOP SWT1 SYNCRIP SYNE1 SYNE2 SYT17 TACC1 TACC3 TADA2A TAF11 TAF1B TAF5 TAF5L TAF6L TANC1 TANK TAOK3 TARBP1 TBC1D31 TBC1D9 TBCD TBCK TBL1XR1 TCF12 TCF19 TCFL5 TCP1 TCTN1 TDP1 TDRD7 TENT4A TENT5A TFDP1 TFDP2 TFEC TFR2 TFRC TGFA TGFBR2 THEM6 THOC1 THOC3 THRAP3 TIAM1 TICRR TIMELESS TIMM23 TK1 TLCD3B TLN1 TLR1 TLR3 TLR5 TM7SF3 TMCC1 TMED5 TMEM106C TMEM107 TMEM116 TMEM121B TMEM131 TMEM131L TMEM143 TMEM161B TMEM163 TMEM176B TMEM201 TMEM220 TMEM230 TMEM237 TMEM243 TMEM266 TMEM41B TMEM62 TMEM71 TMEM79 TMEM87A TMIGD3 TMOD2 TMPO TMTC2 TMTC4 TMX4 TNFRSF11A TNFSF13B TNS3 TONSL TOP3A TOPBP1 TPGS2 TPM3 TPP1 TPST2 TPT1 TPX2 TRA2A TRAF3 TRAIP TRAPPC10 TRAPPC9 TREM2 TRERF1 TRIM13 TRIM24 TRIM26 TRIM33 TRIM37 TRIP13 TRMT13 TRMT1L TRMU TRPC1 TRPM4 TSEN15 TSHZ1 TSPAN15 TSPAN5 TSPYL4 TTC13 TTC28 TTC3 TTC39C TTC7A TTF2 TTL TTLL5 TUBA1B TUBB TUBB4A TUBB4B TUBE1 TUBGCP3 TUBGCP5 TUT7 TXNDC15 TXNDC16 TXNIP TYK2 TYMS TYROBP UBA2 UBAC2 UBAP2 UBASH3B UBB UBC UBE2B UBE2D2 UBE2D3 UBE2E2 UBE2H UBE2R2 UBE2S UBE2T UBIAD1 UBL3 UBN2 UBQLN1 UBR2 UBR7 UBTD2 UBXN8 UCK2 UEVLD UHRF1 ULK2 ULK4 UNC80 UNG UNK UPF3A UQCC2 URI1 USF3 USP1 USP12 USP13 USP14 USP22 USP31 USP37 USP42 USP47 USP6NL USPL1 UTP18 UTP23 UTRN VAPB VAV2 VBP1 VDAC1 VDAC3 VKORC1L1 VNN2 VOPP1 VPS13C VPS50 VPS8 VRK1 VRK2 VSIG10 VSTM4 WAC WASF2 WASHC3 WASHC4 WBP2 WBP4 WDFY2 WDHD1 WDR12 WDR26 WDR47 WDR5 WDR62 WDR7 WDR70 WDR76 WDR90 WEE1 WFS1 WLS WNT5A WRN WSB1 WWC2 WWOX WWTR1 XPC XPO4 XPR1 XRCC2 XRCC3 XRCC5 XXYLT1 XYLB XYLT1 YAF2 YEATS2 YPEL1 YPEL2 YPEL5 YTHDC1 YWHAE YWHAG YWHAQ ZBTB37 ZBTB40 ZC2HC1A ZC3H13 ZC3H7A ZC3HAV1 ZC4H2 ZCCHC24 ZDHHC12 ZDHHC13 ZDHHC14 ZDHHC8 ZEB1 ZFAND2A ZFAND5 ZFC3H1 ZFP30 ZFP36L2 ZGRF1 ZHX2 ZKSCAN4 ZMYM4 ZNF106 ZNF107 ZNF124 ZNF146 ZNF184 ZNF213 ZNF214 ZNF215 ZNF236 ZNF257 ZNF26 ZNF273 ZNF280B ZNF282 ZNF318 ZNF337 ZNF33A ZNF346 ZNF354C ZNF367 ZNF43 ZNF439 ZNF440 ZNF484 ZNF490 ZNF492 ZNF519 ZNF530 ZNF569 ZNF609 ZNF618 ZNF624 ZNF638 ZNF66 ZNF682 ZNF684 ZNF704 ZNF706 ZNF710 ZNF714 ZNF718 ZNF724 ZNF726 ZNF730 ZNF76 ZNF789 ZNF800 ZNF821 ZNF823 ZNF845 ZNF85 ZNF850 ZNF90 ZNF93 ZNG1A ZNG1B ZNG1E ZNG1F ZNRF3 ZRANB3 ZSWIM6 ZWILCH ZWINT
